Gene lists read by software from the paper's tables and supplementary files (Rummagene). Names were converted to human gene symbols, whatever the organism studied; row order is not kept.

Genes (18): RPS12, PYM1, KLHL12, MRPL51, HNRNPCL1, MCAT, MRM3, ISG20L2, CIRBP, KHSRP, RBM3, MYO5B, CMSS1, MRPL10, HMGA1, TRUB2, RCC1L, PTCD1
Column: gkw1042.nxml--Gene_symbol
Caption: four groups. KHSRP/KHSRP1–503 and KHSRP/FUBP1 ratios were normalized to the median and expressed as log**2**  Comparison of associated proteins between KHSRP and FUBP1HMGA1PYM1MRM3KHSRPKLHL12RBM3HNRNPCL1PTCD1MYO5BISG20L2CIRBPMRPL51MCATRPS12RCC1LCMSS1TRUB2MRPL10

Paper: PMC5224474
